Paper: PMC13741192
Source: Rummagene, which extracts columns of genes from supplementary tables. Genes are given as human symbols even where the study used another organism, and not in the table's order.

Column: v1.xml-Table-Nearest_gene; jamaophthalmol-e264427-s002.xlsx-eTable_3-Unnamed_1; jamaophthalmol-e264427-s002.xlsx-eTable_4-Unnamed_1; jamaophthalmol-e264427-s002.xlsx-eTable_6-Unnamed_1
Genes (7): GATA5 NOTCH4 TNFRSF10A PTPRB CFH PREX1 CD46

Column: jamaophthalmol-e264427-s002.xlsx-eTable_5-eTable_5_Gene-based_association_results_MAGMA; jamaophthalmol-e264427-s002.xlsx-eTable_5-Unnamed_1; jamaophthalmol-e264427-s002.xlsx-eTable_5-Unnamed_10
Genes (19): PRRT1 WHR1 CFH C2 ATF6B GATA5 FKBPL EHMT2 CD46 KCNT2 AXL PREX1 ZBTB41 CFHR2 DXO CFHR5 ZBTB12 CFHR1 CFHR4

Column: jamaophthalmol-e264427-s002.xlsx-eTable_6-Unnamed_4; jamaophthalmol-e264427-s002.xlsx-eTable_6-Unnamed_5
Genes (16): TGFB1 CFHR3 NOTCH4 ADRM1 LAMA5 CD46 PBX2 PREX1 AXL CHMP7 TNFRSF10A CFH ARGLU1 KCNMB4 PTPRB CD34
